Gene lists read by software from the paper's tables and supplementary files (Rummagene). Names were converted to human gene symbols, whatever the organism studied; row order is not kept.

Genes (10): XPC, MSH2, ERCC4, EXO1, MSH3, XPA, ERCC5, ERCC1, MLH1, MSH6
Column: 41467_2019_13878_MOESM3_ESM.xlsx-Suppl_Fig_2A_and_2B-raw_data

Paper: PMC6957503
